Paper: PMC12376108
Gene lists read by software from the paper's tables and supplementary files (Rummagene). Names were converted to human gene symbols, whatever the organism studied; row order is not kept.

Column: CMC-32-15-2992.nxml-Table_3-Gene_Symbol
Genes (6): IL3, ZBTB32, OSM, LBR, IL16, FANCA
